Gene lists read by software from the paper's tables and supplementary files (Rummagene). Names were converted to human gene symbols, whatever the organism studied; row order is not kept.

Genes (21): ACOX1 ACOX3 ADO AOC2 AOC3 DAO DUOX1 DUOX2 HAO1 HAO2 NOX1 NOX3 NOX4 NOX5 PAOX PNPO QSOX1 QSOX2 SMOX SUOX XDH
Column: v1.xml-Table_2-Protein

Genes (30): ACOX1 ACOX3 AOC2 AOC3 AOX1 CYBB DAO DDO DUOX1 DUOX2 GFER HAO1 HAO2 IL4I1 LOX MAOA MAOB NOX1 NOX3 NOX4 NOX5 PAOX PCYOX1 PIPOX PNPO QSOX1 QSOX2 SMOX SUOX XDH
Column: v1.xml-Table_2-Gene

Paper: PMC4457640
